Paper: PMC12129451 (part 1 of 3)
Source: Rummagene, which extracts columns of genes from supplementary tables. Genes are given as human symbols even where the study used another organism, and not in the table's order.

Column: elife-101579-supp1.xlsx-supplementary_file_1a-ext_gene
Genes (6): CDKN1A, RGPD6, FASN, BAG6, DDX39B, PRPF8

Column: elife-101579-supp1.xlsx-supplementary_file_1b-ens_gene
Genes (2152): ATG10, VMP1, PLEKHM2, ACTG1, AP5Z1, FTL, ANKS6, TUBG1, NOLC1, SENP5, PGM3, NAV2, RHOBTB1, BSDC1, NIPAL3, MAGED1, TOP2A, MEST, HMG20A, YLPM1, FAM111A, LAMTOR4, SLC6A8, COL13A1, TRIM16, TMEM71, MEPCE, HMMR, NUP98, DARS2, CAPN2, THRB, LRBA, STK36, RPSA, PRKAB2, RPL37A, DPH5, INPP4B, RAB22A, SMIM15, MRPL52, BCL2L12, RPL39L, KPNA3, APLP1, GOLGA4, EOLA2, CSGALNACT2, PHF6, LPIN1, TPST2, TES, WARS1, RPS27L, APMAP, H3-3A, RDH10, CUL7, COMMD3, RPLP0, PGAM5, H2AZ2, SLC43A1, DRAM1, MSH3, CTSK, RPL3, MCM7, DTL, IKZF5, RPL31, GRN, CHD2, FAM24B, CDKN2B, KRT10, OPN3, MAZ, RPS12, NUCB1, TOR4A, ARPC4, COMMD6, IER2, MBD1, RPL19, RAD54B, MKI67, SMARCAD1, PPAT, PHF19, IL1B, TMCC3, IGF1R, KIF4A, NPR3, SYBU, TROAP, RIOK3, CPE, RPL12, CDKN1A, CCT4, RPL36, TNFAIP3, SHCBP1, RMC1, CDH10, MBD4, UBE2T, PNRC1, URB2, SF1, GADD45A, IMMP1L, SCYL1, MFSD11, NLRC5, CENPH, PRPF38A, PLXNB1, TBC1D17, CHURC1, HNRNPA1, MBD5, SDHAF4, NDUFB4, TUFT1, MMP2, EXT1, SGO2, HMGN2, CHAF1A, KIF20B, NSMCE4A, SLC17A5, RCHY1, EXOSC9, USP40, DGKA, LIMK1, MAGED2, RRAGB, PINLYP, SS18, NCOR2, SRSF6, ATL3, BCL2L13, C19orf53, CSE1L, NIP7, WDR82, PDIA3, AKAP17A, RPGRIP1L, CENPW, JUP, SYNC, TMEM250, CHAC1, LRR1, SIM2, AFF4, ARHGAP19, ANGPT1, URB1, FILIP1L, STK38, DNAJB4, CNST, PMAIP1, EXOSC2, THSD8, VPS39, XPC, C9orf40, SELPLG, RAB30, TMEM150A, FGF2, SLC37A4, MAOA, TIMM9, FOXE1, C18orf54, WEE1, RIPK2, MIER3, CCDC77, PLEKHJ1, TRIB3, ZNF827, NR2C2AP, NFKBIZ, GET4, CDCA4, CAT, SRP9, RPL11, H2AZ1, NDE1, RPS6, GINS1, TFDP1, ZNF804A, NBR1, PVR, SBNO1, DUSP10, B4GALNT1, GK, CTPS2, STIM1, SENP2, GARS1, GLG1, RABGEF1, MAGED4B, ITGA10, SLC2A3, VLDLR, PPIA, COPS9, CLOCK, CLIC4, DLGAP5, RASA1, AVPI1, NIPA1, LMNB1, MCTS1, ZC3H12A, SRSF1, OPTN, RAD51, TUBA1C, TAF1C, TESMIN, ESPL1, LAPTM4B, ASCC3, POLE2, MAP2K3, LIN7C, PDCD5, HMBS, NPLOC4, PRCC, KIFC1, PLCXD2, SPSB3, LSM12, NOC3L, PAK4, PDCD7, RFC4, SREBF1, FAM168B, HSPD1, CCNG1, FAM32A, RRM2, CENPL, CCNF, TLE1, PDXP, AOX1, EBPL, RPL36AL, TXLNG, KIAA1217, MROH1, RGL1, NEK8, SERINC1, SVIP, CENPE, CLCN7, BFAR, AJUBA, ARMC8, RFT1, DUT, ATP10D, RNASEK, DAP, R3HDM4, UBA6, ABHD11, STX12, ARID5B, ENG, SLIRP, PALLD, KRAS, RSBN1L, NUCKS1, EIF3A, E2F3, PSMD3, MTREX, PSIP1, DNA2, TRIO, COL7A1, PIGF, SEC31A, ZNF329, TMEM60, TADA2A, LDLR, USP20, SACK1D, DLC1, DNAJC9, PPP1R15A, MXI1, CREB5, TRIM59, SEC61G, ZNF227, HNRNPF, ORC5, EXT2, NAA20, AKT2, DMPK, SLBP, PPP1CC, ZFP36L1, CCDC18, LANCL1, MAPK14, AVL9, RNF4, NMT1, STX1A, C9orf72, KPNA2, IMPA2, GCLC, H4C3, TSC1, PROSER1, RPL5, NOP16, RAF1, TMEM59, MTFR1L, WDR3, UQCRFS1, CDCA2, KMT5A, UHMK1, PEMT, TRUB2, LCORL, SNAP47, TPP1, ICMT, TRMT2B, CCNL2, FN3KRP, PLPPR2, ANLN, PPP1CB, ARHGAP17, SNTB2, LRATD2, ZNF207, ITCH, KLHL11, DDX21, PGD, P4HB, OST4, ZC3HAV1, WDFY3, SLC25A10, CDC50A, USP15, MCM4, SAT1, PGS1, TCF3, GALNT1, DPM1, HBP1, RPS5, ASF1B, PTGES3, KIZ, TRAF2, BAG2, GJC1, PTPN22, FNDC4, PILRB, FHL2, PTAR1, FUCA1, TET2, RNF114, RAD21, NDFIP2, MAP3K12, ATL2, RPS4X, IGFBP3, NUP37, RHBDD2, NUP93, SFT2D2, THOC5, SF3B6, VAC14, PLCD3, RPN2, MCAM, TRA2B, NNMT, LRRC41, ABTB2, UBE2K, NEXN, SLC25A13, HERPUD1, PNRC2, RPS28, TMBIM4, CEBPB, PSTPIP2, HSPE1, QSOX1, NUSAP1, TEDC2, FANCL, ARID5A, CHPF2, CSNK1E, EEF1AKMT1, BDNF, CYBRD1, UBE2D2, LMO7, SUGP2, TOMM7, ZER1, TMEM14A, BCAP31, PKIA, SLC25A44, LZTFL1, CTSB, CALD1, GCKR, PAQR4, DUSP14, KBTBD2, BTBD10, RPS15A, FBXO5, ZNF274, MAP1B, RPL37, RPS6KC1, HLA-B, GCC2, ARPC5, SPC24, TP53I3, BBIP1, GLRX, APPL2, EDA2R, YPEL3, CAMK1G, VMA21, HMOX1, CRYAB, ZNF7, TMEM69, EXOSC6, PIGG, FBL, UBA7, GRIPAP1, COTL1, TIMP3, RNF145, WDFY1, FRMD8, CDKN2AIP, ZNF160, GABARAPL1, SEMA3B, BRIP1, OSBPL10, FAP, KDM5A, CDKN2D, REEP4, RASA4B, AHCTF1, RTL10, CTIF, HAUS4, TSSC4, COPG1, PSMG1, RSRC2, RAB33B, MLLT11, SNRPF, TNC, NTHL1, CDCA3, TIPE1, HPS5, PTGR2, PHTF1, PUS7, NRAS, RIOX1, TMEM107, SCML2, METTL13, PUS1, TRMT112, FADS3, EPRS1, GPRASP2, GNAI1, NSD2, TUBB3, LIMK2, RAB5IF, NDUFB5, TMEM47, MND1, ATP6AP1, SLFN5, POLR1E, EXOSC3, PTTG1, CBS, ATF7IP, GTF3C2, ANXA5, SRRT, SIRT2, ACO2, SMARCA4, BRF2, SDC2, SQSTM1, COX8A, NOL3, C4orf46, RPUSD3, C1orf226, DTYMK, KIF18A, SERPINB7, UNC45A, PPM1K, FBXO32, ANKLE2, ARHGAP1, PCDH7, STX3, SYT11, CCN1, PTMA, RIGI, COQ2, ERCC6L, DDIAS, COMT, GLRX5, CLIP4, ZBTB4, DCAKD, APOLD1, RCC2, CALM1, PRIMPOL, HNRNPAB, DNASE2, SCN8A, CDCA7, SNRPE, TRIM22, HLA-C, FST, RPL41, ACADVL, MARK3, TOM1, RPS16, WDR47, DNAJB1, NAXD, KLHL4, BLM, GAS2L3, DDX27, RPS20, CRIP2, ID2, RHNO1, RPS29, AGO1, DYNLT2B, PSMC2, HMG20B, CCDC50, MKLN1, TM7SF3, MYC, NOC2L, GEMIN5, PLCB3, MXD4, AFF3, CAMK2D, PPIP5K2, RPS27, RBBP4, PTBP1, ADSL, HKDC1, MANEAL, RICTOR, NR4A1, NF1, RPL18A, DDX47, EEF1AKMT2, CEP44, PWWP3A, ABHD5, PAGR1, LARP4B, RPS21, BTG2, TMEM192, RBM4, MRPL41, TEF, SKIC3, UQCRQ, IMP3, S100A10, STRIP1, FDXR, NAP1L1, CEMIP, C2orf69, BLTP3B, LSM5, CPED1, PTX3, CPNE3, CLBA1, ZBTB20, CREBL2, DPYSL2, UQCC2, CIT, WFS1, WASHC2A, HIPK1, PSMD13, MT1X, RPL17, PNPLA6, RUMY2, DHX32, ST3GAL1, CTPS1, CHIC2, PDGFRB, RNF5, EFL1, C3orf52, TCHP, WWTR1, HDAC2, SASS6, LGALS8, NFYB, PSMD11, TPRKB, IFIT3, TPST1, NBAS, NFKBIE, ABHD4, MAST4, FAM120A, SP100, IRF1, SPATA18, TACC3, CASK, DEK, BNIP3L, SPHK1, RPS26, SCARF2, ZNF276, RSU1, CAPZA1, TFIP11, MAP1LC3B2, HJURP, MTPN, MYL9, IGFBP7, NIFK, KLHL21, PTP4A1, RPL32, JPT1, PIF1, PPP1R3C, NFYA, SBF1, LDLRAD3, UVRAG, SKA3, RPL10A, TM4SF1, RTKN2, ADRB2, TSPYL2, ANP32B, TASOR, PBK, C1QBP, ANP32A, PCSK7, PBXIP1, F2RL2, NUP35, ARVCF, PTPN4, TMEM126B, ALDH4A1, SUGCT, WDR45, TMEM258, KIAA0586, ADAMTSL1, VSIR, ZNF18, PIGW, UBAP1, CITED2, MAGOH, MAPRE2, ENOX2, SLC1A5, CHCHD1, KDM3A, TNFRSF10A, SNRPC, DIMT1, CPZ, NEK6, TRIM28, STIM2, PLK3, ZNF28, INTS10, GFRA1, DDB2, DMRTA1, NOMO1, SPAG1, PLEC, P4HA2, DIAPH3, RRM2B, ZCRB1, IRS1, NUP62, PKM, CXCL8, PLA2G4A, UQCR10, CAVIN1, HCFC1, POLR2J, PTPRR, RPL39, CCN2, ITPKC, SSBP1, SERTAD2, HYLS1, DCAF7, MECP2, IFIT2, NAPA, DSP, ERCC3, CYCS, RPLP2, EPHA4, AMPD2, PAPSS2, OBI1, CDCA8, STIP1, ZNF23, GPC1, PLS3, HHIP, MMUT, ADNP2, FANCE, PDRG1, IRAK2, ENTPD4, ATP5MC3, IFNGR1, FAM156A, FN1, GNPNAT1, CHRNB1, ACOT9, MAFF, STAT2, CREB3, ZNF79, ITGB5, SHMT2, MMP19, EGR1, PDSS1, MBOAT2, TNFRSF12A, CASP4, FRMD3, HELLS, HSPA4L, GON4L, PTGFR, CCDC150, ATIC, IPO11, PXMP4, PPRC1, PPIL1, ATP13A1, RBL1, RAB8A, GNS, NCAPG, H2AC6, AMIGO2, ARL4C, SERBP1, INCENP, VAMP2, RIF1, ALDH2, IFRD1, HNRNPH1, SH3RF2, PKMYT1, TNIP1, BCL2L1, MZT1, RPS14, MIA2, ANKZF1, NT5DC1, RWDD2A, OSER1, ADAMTS1, ZBTB43, TOMM6, CDC42EP2, VOPP1, EGLN2, ASB13, MICU1, COIL, AURKB, RPL30, RUVBL2, SAV1, MACF1, ATXN1, GPR176, RANGAP1, CPS1, ERH, BUB1B, MOB3C, HMGXB4, ATP6V0D1, PPP2R5C, JAZF1, CPEB2, CPA4, SERPINB2, PI4K2A, GPAA1, PLK2, AKR1B1, RUSF1, NOP10, LRRC58, H2BC11, BHLHE41, SLFN12, SKP2, SHMT1, TLE4, PPARA, SNRPD1, NFIL3, CMC1, CRY2, CYB5R1, NFE2L2, DUSP6, PRR11, DAPK3, ATP5MC1, CARHSP1, EMC3, GALNT16, IAH1, TARDBP, MCL1, ALDH3A2, MAP1LC3B, OS9, COX5A, NUP50, CTNNB1, IPO7, PPM1G, CORO1B, ALMS1, RPL22, TBC1D23, LSM3, RAN, IRF9, RPL23A, SUZ12, BORA, PXK, RPL35A, GNPTAB, PAICS, TOB1, LCOR, FIRRM, ZNF134, POLR1G, SCHIP1, PGAP6, CCDC93, KDM1A, SNRPG, GEN1, SNRPB, MTCH1, RAB1A, CKS1B, SEC61B, GUCD1, TNPO2, CNN3, ASPM, INTS11, PUDP, FUS, EXOC8, SMS, DUSP5, HDAC9, PRPF19, NADSYN1, LIPA, SLC9A5, GEMIN4, ZNF14, ANKRA2, TCEA3, LYPD6, TIMM13, DR1, ARL6IP6, KPNA6, ZFYVE21, IFI16, CEP97, RPS17, SKA2, CCDC51, LRRC14, ODF2, IQGAP3, ABCD4, LBH, TNFRSF10B, IPO8, RGS3, ATF3, TSKU, RETREG1, HAUS6, TRAF3IP2, INPP5K, PLP2, TICRR, MSMO1, SRPK1, TSC22D1, BAMBI, ARF6, FUT8, PPARD, MAGI1, TMEM167B, AP1AR, CDC42SE2, MRTFA, ARF4, HNRNPU, XRCC2, PCK2, SPRYD3, NDC1, KPNB1, SMC4, RPL36A, CTC1, MKRN2, CRY1, LYAR, UBLCP1, FGD4, HADHA, RACGAP1, CCDC85C, RAD51AP1, ALDOA, DYRK1B, TMED7, GEMIN2, HPF1, INTS2, BCL3, SEC14L1, GTF2H5, PSMD14, CDC25C, ITGA2, MALSU1, PEPD, TNPO3, PLAU, KIF15, SLC4A3, METTL21A, SLF1, BUD13, NPM3, AHCYL2, NCAPG2, PLXNB2, SYPL1, LGALS1, WAC, H2BC12, XPO1, SEC23B, MR1, HPS4, RNF185, CANT1, HAT1, PPIF, PMS1, MYO1E, SARAF, TBL1X, DHRS3, DYNC2I1, CALCOCO2, COX6B1, CNOT6, PTGR1, PGP, ATOSA, MASTL, NHLRC2, RPL13A, LMAN2, TMEM35B, TANGO2, ITM2B, ARRDC3, BRI3BP, CEP85L, ZMAT3, PMP22, NPIPB12, MSH2, NSFL1C, SLC7A11, BRI3, HDAC5, SIVA1, SLC30A6, UQCC1, RPA2, CETN3, TRIP13, EIF4E, TGM2, RPL6, RHBDF1, BICD1, SET, CHMP1B, RBBP6, STIL, CDAN1, MORC4, TPX2, PDIA4, FAS, HNRNPD, VIM, MAP3K4, NUCLEOLIN, GRB10, ACTA2, RAB7A, TP53BP2, SAP130, SLU7, PPP6C, ARHGAP24, CDK1, USP4, SYTL3, DDB1, RPL14, C11orf98, ZNF714, NEIL3, PLAUR, SPAG5, EPHA5, RPL22L1, ZNF146, BRD10, SLC35A2, LASP1, RPL27A, RCOR1, SESN2, PAXX, HS3ST3A1, ZNF667, CSF1, PPM1D, DYNC2H1, TENT5A, LIMA1, NUDCD2, CANX, KNTC1, RNF139, LGALS3BP, ITPRID2, ARHGAP11A, ATP5MK, PIP4P1, HECW2, NOP56, WASF2, MED17, NRIP1, USP13, AP2M1, FKBP9, GTSE1, JUNB, AEN, GLRX2, PIN4, NFKBIA, CNTNAP3B, GPNMB, SS18L2, GCSH, ANP32E, SPPL2A, ALYREF, DAZAP1, ANGPTL4, C1orf198, SLC4A1AP, LSM7, TM9SF4, AGFG1, ATP6V1H, ERCC1, NRDC, TRIM21, HSPB8, ATP11B, PRIM2, CDC20, RPLP1, PIMREG, CSTF2T, ELOVL5, RBMX, MEAK7, THBS1, SGSH, DDX39B, RPS6KA1, RBMS3, UBAP2, SF3B1, GPBP1L1, PPHLN1, MCM2, KDELR2, RNPC3, ZSCAN29, DROSHA, TP53INP1, UBL3, MAP1A, CDC7, TRAPPC4, SLC25A24, ARL6IP1, HSPA9, USP22, CCNB1, LSM8, PSMB2, TCAF1, DNMT1, NUPR1, CHAC2, BECN1, CNIH4, IGF2BP2, PIGQ, NUP155, COQ8A, NAA15, CBX1, LURAP1L, BAX, LAMB2, CDKN2C, KLHL24, KLHL27, LSM6, ZNF384, SLTM, IDE, PAFAH1B1, CIP2A, SAPCD2, SLC35G2, SNRPA1, SSX2IP, TERF2IP, G2E3, AZI2, CNOT1, DUSP1, NFATC4, TGFB2, TXNIP, MYO5A, TMEM209, TNFSF9, DDIT4, AURKA, LAMC2, PRKAB1, GTF2B, STAC, NDUFA7, LARP1, PSMD2, TAX1BP1, ACTR8, RPE, IDH1, ECT2, BMP1, PTPRJ, PKN2, KATNB1, CDC27, MYH10, MKRN1, DNAJB9, RPS23, UTP18, F3, ENY2, SRGAP2B, KICS2, EMC9, ARHGEF3, YIPF2, ZC3H7A, SRSF10, SP1, DCUN1D2, RUMY3, UBL5, UBC, TMEM50B, PINK1, TRAF1, MARS1, PCCA, WDR62, KIF2C, CASP8, KIF18B, KPNA1, NCAPD2, ZHX3, BCL6, TRIM5, GSK3B, WIPI2, MAFG, HEXA, EPB41L3, CENPA, SESN1, YIPF5, TWF1, HSP90AA1, UGDH, UBE2N, RPL23, DDR2, COA6, STOM, AHI1, CYLD, CDH13, TOP1, LRPAP1, UPP1, KHDRBS1, RAVER1, CCT6A, SUB1, RELL2, CCNB2, PRUNE2, BLOC1S2, NUAK2, SGCB, CIAO3, ZFYVE1, PCLO, TMEM218, AKAP8L, CDC42EP4, H2AX, RECQL5, GLB1, HMGB3, THBD, SNRPA, VASN, USP12, RPS24, DEPDC1B, TOMM20, HPS1, PDE4DIP, CDC42EP1, GBA2, RUMY4, UBE2H, MDM2, OGA, DSCC1, PHPT1, SMARCE1, KIAA0930, TMA16, MAPRE3, NEK2, SAR1B, RPS11, PSMB7, CLU, BANF1, SGK1, CDK19, RPL26, YPEL5, FBXL5, NPM1, PAK1IP1, CDKN3, OPHN1, GNG12, AZIN1, CENPM, EPS8L2, CALCOCO1, MCM5, TCP11L1, ASNS, CASP2, BRAT1, RPA3, ACSL1, DENND2B, DIXDC1, ZNF408, DYNLL1, RANBP1, NR1H2, BUB3, TMEM135, CCT2, AIMP2, KIF5B, TAF5L, SEC22B, STX6, ACTL6A, SNRPD2, KLHL2, BIN3, MAD2L1, CHD7, HINFP, CTH, PPP6R3, TNRC6C, FMC1-LUC7L2, GLRB, PARP3, NASP, DMXL1, RUMY1, VCP, THBS3, ACOT2, MAVS, RNASEH1, EHD3, RNASEH2A, RBM12, GINS2, PRIM1, SPIN4, AOPEP, TOE1, HMGN1, PCBP2, TMPO, SFPQ, MRPS17, RWDD4, CDK2, HSPA5, FOXM1, CLTB, SUMO2, GLA, RPL38, TAGLN, RFLNB, C6orf141, TMEM185B, MACO1, FOSL1, CTSA, CKAP2, NLGN1, MCMBP, NOM1, RPS15, PCLAF, PLCL2, RPL28, ACVR1, KDSR, ITSN1, JUND, MATN2, MTA3, TRIM24, ULBP2, PPP1R14B, CLN8, CCDC186, KNL1, KIF20A, SMAGP, SAMD4A, POC1A, C2CD5, BUB1, MEGF9, MYO9A, PCDH1, DAP3, NMU, DEPDC1, NCOA5, PNMA2, EMG1, RALBP1, POLD1, HNRNPUL2, COG4, FAM110A, ABCF3, XPR1, CNTRL, MRPL12, CYB5R3, HOOK2, TFPI, SSNA1, GPSM2, HP1BP3, NDC80, NBPF19, SLC12A4, KLF7, ATP6AP2, GLIS1, TMEM94, TPBG, CHEK2, PLIN2, EMP2, ACYP1, AMD1, MTERF3, PDCD4, IMPDH2, CFLAR, STMP1, VANGL1, RRP1B, TMSB15B, RAI1, LPAR1, CRELD1, CDC45, GHITM, GDPD5, TMC7, YES1, SH3RF1, MAP3K7CL, MBNL2, PRC1, OIP5, COG1, SPDL1, KMT2D, INHBA, PLEKHM3, PLXNA4, PSRC1, RPL35, HASPIN, GBP1, LPCAT1, PNPLA8, OCRL, SRRM1, ADIPOR1, NGF, SRXN1, FUCA2, EXOC7, NOS1AP, GOLGA5, ZNF226, ASAH1, ADD2, SDC4, HNRNPA2B1, KIF23, COA4, CKLF, NADK, RPL24, KLHL8, NDEL1, RCC1, GADD45B, PROS1, GGCT, NUDT3, DKK3, PLK4, OSBPL2, SLC26A2, HNRNPM, USP47, DCLRE1B, MYO6, EXOC6, ILF3, GDI2, GMNN, RHOG, RBPJ, RPL18, RPS3A, RHOF, MYADM, BRCA1, ARGLU1, MVP, ORC6, TBL1XR1, PLK1, DEDD2, CGGBP1, ATG13, MED21, STARD13, S100A6, NUTF2, ANKH, VRK1, MRPS16, CHPF, DBF4, E2F2, PARP1, MTCH2, NTN4, TSC22D3, TMSB10, HIP1R, BARD1, HMCES, LRRC8E, FBXO17, SPARC, TGFBI, LIF, LMBRD2, OSGIN1, RNF10, LIX1L, CCT5, GAR1, POLR1D, KCNQ5, CLPB, MRPL33, DCLRE1A, CEP55, PDIA6, ZMYM1, GSDME, WWP1, PEA15, TYMS, TSC2, AUNIP, TACC1, FANCD2, SDCBP2, TTLL7, F11R, RARS2, DCTPP1, B4GALT5, RBM39, SARS1, THAP5, PEG10, SRSF11, PHLDB2, ZGPAT, RB1CC1, UCHL1, CDV3, TRIB1, FAM20C, EIF1AX, VEGFA, TUBA4A, COPB1, ABL1, ANXA1, HNRNPL, ME1, SLC37A3, CTSD, LEPROT, ATP6V1B2, FARSB, TSPAN5, MITF, WIPI1, RPL10, TPM2, LOC128706666, POPDC3, RNF26, HDGFL2, PI4K2B, KNSTRN, HEATR1, SRPX2, SLC35B4, SNRPN, NFKB2, WDR89, INIP, NOC4L, RARB, TM2D3, SERPINE1, RPS13, ZFAND2A, LMNB2, CDT1, TXNL1, SNRNP40, ANKRD50, DKK1, HNRNPA0, KHSRP, AGAP1, NCAPH, NGRN, NIF3L1, PRMT6, THSD1, CENPU, RCAN1, TRPC4, ABCC10, KIF14, CCNDBP1, RFWD3, CYFIP2, GSN, TOR1AIP1, PPP1R35, PTMS, FLYWCH1, CBX3, MANEA, WHRN, SFR1, STK17A, BIRC2, RPS7, MTMR6, OSBPL3, RND3, UCHL5, ANAPC11, SELENOT, BSG, BAZ2B, DCAF5, RNF13, IP6K2, BNIP2, HNRNPUL1, CEP78, PRRC2C, NAV1, FBXO22, RPL21, MAP3K5, JPT2, CCPG1, ABCB9, KIF2A, SNAP23, UMPS, PISD, ZRANB1, EIF4EBP2, ZMYND19, POLR2D, SPCS1, NABP1, PI4KB, CYRIA, EEF1E1, QSER1, QKI, ISOC2, NCBP2AS2, DUSP22, WNT5B, SCLT1, GSTM2, TRA2A, ZNF287, FADS1, PDCD2, CES2, SPOCD1, MAMDC2, FRMD6, MCM10, WDFY2, STX2, CLCN6, RPL34, HMGN3, MSH6, CDC25B, PDGFC, KIF22, KLHDC2, POLR3G, ABI2, FANCB, CLK1, TRIM8, CDC42EP3, FRAT2, SLC27A1, CBLB, COX17, RUNX1, TMEM181, C1orf174, QRICH1, XBP1, PAQR8, RPL15, VAMP1, MTA2, TTN, TPT1, ISCU, UBE2Q1, BORCS6, SERPINB1, FTH1, LBR, UBE2C, CENPI, MAN2B1, SMARCB1, TTK, OAF, NUP58, GPAM, IVNS1ABP, LZTS2, PHC3, GMPS, POGK, PGPEP1, TIMM10, ADM, MXD3, TXNRD1, NT5C, AP3S2, RPS10, FBXL6, SH3TC2, PIK3IP1, WBP2, CNOT9, RBX1, CLDN1, SPP1, YBX3, BAG4, TNFRSF10D, TGFA, CCDC85B, PALMD, SND1, CIRBP, TLCD4, RELB, HNRNPA3, IFT81, MRPL11, MCM3, LDHA, NAT10, SGO1, DCK, TRIP6, SMOX, NBEAL1, NIPAL4, CSRNP1, EAPP, CDC25A, FZR1, CCDC174, PAM, USP38, DKC1, DST, BHLHE40, TMBIM1, MFSD2A, PHGDH, LRP10, TGFBR2, PA2G4, SYNE1, RB1, ZNF350, DPH1, FBXO45, CCDC136, RBIS, ST3GAL3, DBF4B, UST, CLIP1, GINS3, RSRP1, C1orf74, CCNG2, NLRP1, ARHGAP5, CENPF, SEPHS1, TUBB4B, CBFB, KRTCAP2, PER1, ITGA5, ABCA7, DEF8, EEF1B2, TNFAIP1, PLEKHA2, HGH1, LTN1, RPS8, PIGT, TRIR, GTF2I, SLC4A8, LMBR1L, NTAQ1, PAX6, HGS, MOSPD1, PSAP, DBR1, PTRH2, GPX3, TMED8, CBX6, ABHD10, C11orf24, ZNF317, CFH, UAP1, SRSF3, SERPINE2, PRDM8, ERLIN1, HSPA8, CEP70, SRSF7, NRF1, HSPA12A, CCNL1, BOLA3, HADHB, BIRC5, BTF3, SQOR, ZKSCAN1, MRPL49, CENPN, PHLDA3, SBDS, SLC9A1, ATP6V1E1, NINJ1, SNX29, RPF2, TEX30, BTBD3, ZNF367, PSAT1, RBM28, NDUFB1, TCTA, PLPP4, ATP5MC2, SPIN1, OTUD5, ZFAND5, DHCR7, RBM10, ZNF613, SLC3A2, NEMP1, TBC1D8, PLOD1, LMBR1, CREBRF, ZMYM5, ASB1, PCDH10, RFC3, COMMD4, DDX24, BCLAF3, CKS2, VKORC1L1, GNG5, TCEAL1, LGMN, KIAA1191, CKAP2L, SP110, SLC16A4, CREB3L2, CENPK, SINHCAF, RPS27A, DENND1A, TCF7L2, C5orf15, ZFYVE27, HNRNPDL, DAB2, RPS9, COX20, TUBB, TPD52L1, KIF11, SAMHD1, CD46, P3H2, MCM6, SNCA, EIF4B, CNTNAP3, CASP6, TPCN1, GTF2A2, SRSF2, CAPRIN1, LSM2, PKP2, BRAP, POR, NFIC, EEIG2, IDS, UBE2S, NFAT5, MAPKAPK3, MIEF2, ESYT2, UBR4, RPS18, TBC1D15, BBS4, SIRT7, NEDD9, CCNE1, CSDE1, PLCB4, SERPINI1, NUF2, PARPBP, RPL9, RPS25, POM121, RPS3, PLXNA1, NUMBL, UHRF1, HDGF, MT1E, ITM2C, DDIT3, MARCKS, PSMC6, CENPB, MAN1B1, SIN3B, STARD10, KDM4B, RPL27, KLHL15, BSCL2, NME1, ATAD2, PAFAH1B3, PCIF1, RHOQ, ZNF280D, HAUS1, BOD1L1, TMBIM6, THAP4, TMEM45A, CCNA2, FLNB, NCBP1, MT2A, TRAF4, SLC19A1, AREG, NRG1, EIF5A, MYBL1, TOMM5, CHUK
